Gene lists read by software from the paper's tables and supplementary files (Rummagene). Names were converted to human gene symbols, whatever the organism studied; row order is not kept.

Genes (6): BTK, CD52, IL17A, IL17RA, IL23A, TNF
Column: JFMPC-14-2643.nxml-Table_2-Molecular_target

Genes (9): AIRE, CARD9, GATA2, IFNGR1, IL12RB1, IL17RA, IL17RC, STAT1, STAT3
Column: JFMPC-14-2643.nxml-Table_3-Gene_mutation

Paper: PMC12349787
